Paper: PMC3815699
Source: Rummagene, which extracts columns of genes from supplementary tables. Genes are given as human symbols even where the study used another organism, and not in the table's order.

Column: v1.xml-Table_3-Gene
Genes (22): FIG4, SETX, FUS, EWSR1, VCP, NEFH, TAF15, SQSTM1, ANG, VAPB, UBQLN2, SIGMAR1, ALS2, ERLIN2, TARDBP, SOD1, OPTN, PRPH, DCTN1, SPG11, DAO, CHMP2B
